Source: Rummagene, which extracts columns of genes from supplementary tables. Genes are given as human symbols even where the study used another organism, and not in the table's order.

Genes (35): AEBP1 CLDN15 CRIP1 CXCL13 DISP1 DLK1 ECRG4 FAM180A FBLN2 FCN2 FLRT1 IGFBP5 IGFBP6 LRRN4 MMP23B MSLN MUC16 NKAIN4 PLAT PRG4 PTGIS SAA1 SDC3 SELP SEMA5A SMPD3 SULF1 TBATA TMEM119 TMEM255A TMEM98 TTLL12 UPK3B VIT WNT2B
Column: pone.0025391.s003.xls-Mouse_qRTPCR-Unnamed_1
Caption: **Table S1**  qRTPCR validation. Includes Illumina probeID, Gene symbol, primer sequences and CT values across a panel of tissues.(XLS)  Click here for additional data file

Paper: PMC3184985
